Paper: PMC5013468
Source: Rummagene, which extracts columns of genes from supplementary tables. Genes are given as human symbols even where the study used another organism, and not in the table's order.

Column: srep32600.nxml--Gene_symbol
Caption: that competes with SMAD2 and SMAD3 for SMAD4 binding, was downregulated during neural differentiation (**Table 2**)  Gene expression changes in TGF-β, BMP and WNT pathways of differentiating ESCs4.2FZD4FZD5FZD6FZD7FZD8FZD9FZD10LRP1LRP3LRP4LRP5LRP6LRP11LRPAP1LRP12CTNNB1GSK3BROR1ROR2RYKDKK1DKK2DKK3DKK4
Genes (26): BMP4 TGFB3 ACVR1C BMP8B SMAD3 BMP1 BMP10 BMP7 TGFB1 INHBA BMPR2 SMAD1 BMPR1A BMP6 TGFB2 BMP15 ACVR1B ACVR2B SMAD4 BMP3 BMP5 BMP2 BMPR1B SMAD2 BMP8A NODAL

Column: srep32600.nxml--Gene_symbol_1
Genes (26): NOG GREM2 WNT5A WNT4 FST WNT7B FZD2 SMAD7 GREM1 WNT9A SMAD6 WNT11 WNT8B FZD1 WNT2B WNT7A WNT16 WNT6 WNT2 WNT10B WNT10A WNT5B WNT3 ZEB2 WNT1 SMAD9

Column: srep32600.nxml--Gene_symbol_2
Genes (24): ROR1 FZD7 FZD6 DKK2 DKK1 LRP5 FZD8 DKK3 FZD10 LRP4 LRP1 CTNNB1 GSK3B LRP11 DKK4 FZD9 LRP3 LRP12 ROR2 FZD5 LRP6 FZD4 LRPAP1 RYK
